Paper: PMC11541204 (part 3 of 3)
Gene lists read by software from the paper's tables and supplementary files (Rummagene). Names were converted to human gene symbols, whatever the organism studied; row order is not kept.

Column: 41592_2024_2412_MOESM18_ESM.xlsx-Figure_5i-names
Genes (2329): MXRA7, TASOR2, LONP2, TLCD3B, PABPC1, ASXL3, TMEM14B, SMARCAD1, TSPAN3, EIF5, CIAPIN1, ANXA2, SLC23A2, EIF4A2, SPAG16, XRCC5, SH3GL3, CNOT7, NUP93, SRRM4, SCHIP1, NHS, ZMAT2, SSBP3, MAB21L2, THEM4, STAG1, CDH8, ZNF292, FTL, FABP5, KTN1, APRT, NRXN3, LEMD1, SCFD2, ACSL4, ASPH, USP37, NR2F2, MED10, TTC14, FDFT1, FGF12, MCMBP, PRICKLE2, SPSB4, PELI1, RBP1, AFF4, BACH2, GLUL, SCN3A, BICD1, NAP1L1, RDX, INSIG2, UBA52, DAB1, UNC5C, DRC8, SINHCAF, GADD45G, CDC5L, CHRNA5, ZNHIT1, RPL6, RIC1, ARMCX3, SPINT2, DLGAP1, RAB3C, TPI1, UCHL1, SYNE2, UBC, ZNF738, METTL9, MAGI3, SLC2A13, EEF2, CA10, PEA15, SLCO5A1, PCBP4, SOX11, WRN, STMN3, H1-3, SLMAP, RNF149, EIF3B, CNTN6, UBR1, CEP128, UTP23, HSPA4L, UBE2D3, MAGI2, ZNF117, RASSF2, AP1G1, BPHL, SPINK5, ANO4, GK5, WDFY3, GREM2, NAA15, TRAPPC8, CDC42EP3, POU3F3, FHOD3, BDH2, TMEM97, KALRN, ORC4, GREB1L, EIF3F, SRP54, ZFP90, LMAN1, TOX, PKIB, ACVR1, SUGT1, FBXO30, MSN, NAA25, DACT1, RASA1, KDELR1, ZFPM2, DYNLL1, CSGALNACT2, PDE4D, NOP10, SMS, SEZ6L2, ZNF883, HS3ST3B1, EYA3, XPNPEP3, MARK1, PTPRO, ZNF25, EPHA5, TMEM232, PPIB, MORF4L1, TLN2, BRD10, FAR1, SAMD12, BCL7A, SRGAP1, STXBP1, SNCG, PCP4, MBD5, SLC4A7, NCAM2, MRPS15, CHCHD3, NUP214, PBX3, ACTR2, MDGA2, KIF13B, RUNDC3B, AUH, PTPRG, DPH6, POU6F2, TLK1, ANKRD28, DENND1B, MYL6B, WASF3, MAGED2, GPC2, PPIA, RBMS1, LUC7L, RANBP1, PFKFB4, NRP2, GABARAP, GATAD2B, KIRREL1, OARD1, ANKS1A, RIPOR2, RTF1, CASD1, PCBP1, CSNK1A1, DDX17, DARS1, NRCAM, CMPK1, NF1, DNAJC5, PID1, ARPC1A, VPS35, CCDC66, TMEM131L, RPS24, HMGB1, GCSH, CALB1, HMGCS1, CRACD, WDR45B, TLE1, MYO16, TXLNG, ZSCAN29, STXBP4, DOK5, TUBB3, IST1, RORA, ZNF490, FSIP2, PDXK, SOX5, ABI2, CDH4, RPL17, RTRAF, TOP1, PPFIA2, KPNA3, ANAPC11, XRN1, MZT1, SUMO2, APLP1, ARHGAP44, STON2, RRAS2, SNN, GDF11, ZNF827, SRPK1, SLC25A27, RBMX, FMN2, CAMK1D, PEG10, RSPO2, IKZF4, YIPF6, GSTP1, PIN1, GPRIN3, SMARCA5, CHCHD1, ARL4A, APC2, DENND2A, CDC42SE2, NTRK3, MRPS31, DOK6, GAD1, PDS5B, SLCO3A1, KIRREL3, SASH1, VPS29, SLC25A36, SMARCD1, ISCA1, MEX3B, ONECUT3, PCDHB2, DOCK3, TMEM178B, XYLT1, PLCB1, ARHGAP32, TIGAR, SEC23IP, SLC17A6, TOX3, PAM, RPL13, DEK, PI4KA, CCSAP, RBFOX1, AP3S1, SNX6, LPIN2, INSM1, AMBRA1, ACTG1, RPSA, CSNK1E, BTG2, ATRN, RPL18, BTF3L4, TBCB, SMARCE1, RPL3, CNTN2, SYN3, VDAC1, MRPL1, CKAP2, KANTR, TCEAL8, IER2, RHOBTB3, ADAM9, SRSF6, GCA, LYRM2, METTL25, MRPL3, RPS6KA5, CMBL, RBM33, NFIA, SLC8A1, PGK1, PRKRIP1, PRKCQ, TUBB2B, OSBP, CAMK4, CNOT6L, ISLR2, CARMIL1, TXNL4A, ANP32B, RPL37, CDO1, RPS27A, PPM1L, MT-ATP8, ATP5MC2, TCF20, SSR2, FGFBP3, PBRM1, STK33, PHB2, ST13, RPL23A, SDK2, NEFM, MZT2B, RAB11FIP2, OPCML, GABRB1, RND3, GRHPR, FAM199X, PCNP, TMSB15A, DZIP3, PFDN5, PPP2R2A, SUCO, PBDC1, NDUFS4, RPL38, CHML, NUCB2, CTDSPL2, DIS3, ARL15, MGA, RPL19, SNRPE, TMCC1, EPB41L4A, GABRA2, ZFAND6, DDX1, SPIRE1, CNRIP1, SPCS3, GRM7, LSM10, DNAH14, RBM3, POU2F2, DSTN, SREK1IP1, PABPC4, PDE3B, SMDT1, SOX21, P2RX3, AFF3, KSR1, LDHA, SOD1, BRWD1, ARL6IP5, LARP7, POU4F1, GDI2, GLDC, NDUFB8, ADAMTSL1, COX8A, QTMAN, UBE2E3, RACK1, SEC31A, DOCK7, PHF14, ZMYND8, ZBTB10, CALM3, SULF2, FUBP3, HSDL1, LHX1, MED19, CELSR2, PTTG1IP, USP15, SRP9, CXCR4, ACVR2B, CCPG1, PTDSS1, ST7, UNC5D, C1orf53, FUT8, MYO19, NCBP3, ARPC2, CBLB, KANSL1, FRMD5, SMOC1, IPCEF1, CCSER1, FAU, BLCAP, EMB, FRMD3, OAT, SHPRH, BKGD, VIM, ZFAND5, TRPM7, HLTF, SPCS2, TNPO3, ATG12, TMBIM6, RPL8, ADGRA3, PCDH15, LBH, CSMD1, RHOA, SVBP, SYT4, TRAK1, H2AC6, PRMT9, DYNC1LI2, ERGIC3, BAZ2B, CSAD, SRSF5, UBE2R2, NONO, CLMP, RASGRP1, GTF3C6, TM7SF3, AASDHPPT, RASD1, PTX3, NTRK2, CHURC1, NBAS, CARHSP1, PMPCB, AGAP1, FGF13, RBM8A, WDR7, PIP5K1A, SMIM18, IRX2, RNMT, GLRA2, SCN9A, ST8SIA1, IMPA1, EIF1AX, POLR2L, HMGA2, LGI2, NMNAT2, PCDH19, RPS9, NDUFB4, GOLGA4, BCL11B, SCAF4, GTF2H5, CCNI, RPS11, DPF3, DCTN3, ZNF43, PTOV1, MB21D2, EPB41L5, ATR, WNT2B, SNRPN, LRRC7, TUBA1B, MCC, VEZF1, BLVRB, MT-CYB, SCOC, CIRBP, GIGYF2, SLC30A5, FAM171A1, GPC3, USP22, MAP3K3, MIPOL1, RBM23, BTRC, KCTD16, AK4, ETFDH, PSIP1, SRSF3, KLHL35, GPC6, JAM3, PDPN, VIRMA, VPS41, TRAF3, PLXNC1, FAM110B, MTPN, SLC17A5, EFR3B, HSPH1, CHRM3, EXOC5, SOBP, CNTNAP5, ATG5, S100A13, ATP11C, PROX1, SERBP1, ME3, JKAMP, ZNF503, TPD52, BEX4, ROBO2, ATP2B2, SPATS2, SGCE, ATP13A3, MRPL47, PTPRZ1, PDZRN4, GALNT17, OTP, BIRC6, GAN, HSBP1, ZFYVE9, NRXN2, PGM2L1, EPHA4, RPS14, PREX1, CENPV, UBB, SAP30, PPM1D, PRELID3B, NDUFA13, BTBD17, DYNC1H1, SMCHD1, SALL1, SNRPC, DOCK4, LRRIQ1, TEX9, BLZF1, CPSF6, RPS27, USPL1, ZC3H13, ADCY9, AKR1C2, EPHA3, PHYHIPL, TRPC1, TRIM8, CTBP2, EPM2A, CHST8, MAN1A2, KGD4, TANC2, PPP2R5E, CDON, GNAI2, TRIM9, SLC6A15, POU3F4, MLLT11, NCAM1, UNC80, SH3GL2, NFIB, MEF2A, TFAP2B, NELL1, SELENOW, TMEM67, IGSF11, MAGI1, TM9SF3, JUN, SUN1, NETO1, MEIS3, ERC1, CRABP2, FEZF2, REV3L, PHC3, RGS7BP, ELAVL3, ONECUT1, RPL9, YWHAQ, NDUFS1, DNAJB6, PRDX2, PBX1, PIN4, ELAVL4, RPS20, PLAA, TUBA1A, C5orf24, USP11, ARID1A, FHL1, TIMM23B, FOXK2, HDAC9, UBE2O, DOCK11, ALCAM, POU3F2, CCDC93, TMSB4X, DMRTA2, ARID1B, CRB2, PLPPR1, THOC7, IL1RAPL2, CHKA, TPST1, HP1BP3, IGDCC3, HIBCH, KPNB1, MAP2K1, NOVA1, BCHE, HECTD1, CUL1, SNRPA1, MT-ATP6, COL11A1, DPYSL4, SHOX2, IGF2BP1, C9orf85, POMP, NTM, G3BP2, RPAIN, PPM1E, RABAC1, DCTN4, PPP1R9A, DGKB, ZNF804A, NSD2, IRX5, GBE1, EMC6, ACO2, CACNA1E, NCAN, EPHB6, ROBO3, NRG1, APLP2, FXR1, TIMM23, CHFR, LMNA, C14orf132, FAM120B, CTNNA1, RALGDS, TMEM176A, FAT3, RSPO3, SLC8A2, FAM184A, RPS21, CPLX2, FIGNL2, GSTM3, LHX9, PCNX2, BOC, VPS53, KHDRBS1, HEBP2, NEFL, SP9, RTL8A, BRINP3, SLC24A3, IDH2, CLCN6, PLXNA3, EPHB1, THSD7A, RHOT1, SMARCA4, KCNK10, RNF5, TRH, LPGAT1, ACSS3, ATP5MJ, EIF5B, DLG3, PAPOLA, DCX, PHF6, MCU, HSD17B11, GBF1, EIF1B, LEPROTL1, SPRED1, UBXN2A, PPP1R14B, ABCB7, CKAP4, CALM1, MYO1E, OSBP2, ATOX1, UBN1, RPL21, DYNLL2, ARK2N, CISD2, PPP1R13B, DTNB, PTBP2, NHP2, TENM2, PPP2R3C, PRSS23, ABHD18, CHCHD6, ARFGEF3, MNAT1, MARCKS, RAP1GDS1, MICAL3, KLHDC10, EFCAB7, SLC3A2, KCNB2, SSH2, EGLN1, RPS6, EEF1A2, BRD3, ARMC2, IGSF21, RHBDL3, LUZP2, ADH5, TMEM59L, RPS23, RSRC1, MEF2C, CDC14A, USP25, TBCD, TTLL5, KLHL42, FKBP5, POLR2J, CKB, TMEM263, MED13L, FERMT2, PIAS1, GAB2, CDH2, FBXL20, TPRKB, BMP5, RBX1, ARL6IP6, ARHGEF11, PEG3, NT5C3B, SPHKAP, LIMD2, SH3RF1, ZNF708, CYCS, CD276, NCKAP5, PAXBP1, UNC5B, ARL4C, MAPK1, MPHOSPH8, CSDE1, OCIAD2, FBXO22, PFDN4, AUTS2, PURB, ADCY2, BCL2L14, PRMT1, COMMD7, TFAP2C, PAIP2, PIBF1, YWHAH, FSTL5, RNF220, SMAP2, FGF14, PEX2, DNAJC12, EIF1, MIB1, INTS10, COMMD3, PDCL3, SHROOM2, SKIL, RPS13, IL7, RANBP2, TOGARAM1, COL4A6, MAP4K5, MAP1B, SETD2, EIF3J, LAMP5, ATXN10, PPM1G, ACER3, SGMS1, EBF1, MSMO1, RPS2, PDS5A, RBFOX3, HNRNPA1L3, NDUFAF2, ZNF358, WAPL, MTUS2, CNR1, JAG1, DHRSX, FKBP2, SMARCA1, SUPT3H, DPYD, DMD, ALKBH7, EYS, STARD4, ACTB, TPR, RSRC2, RALGPS1, CXADR, ZNF451, MED4, SCAND1, BASP1, SMYD3, PGAP1, NES, NPAS3, WNT7B, CALU, MAP6, COPA, GPR149, HPRT1, ADISSP, SOX2, PIP4K2A, CHN1, NDUFB1, WDR17, ARLN, SEMA6D, GOSR2, NEUROD6, DGUOK, KLHL13, ZNF106, FYN, RPL35A, OAZ2, RGS20, MYO6, UTP6, EEF1B2, RGS17, KRTCAP2, ROBO1, ENOX1, CUX2, SATB1, RAPGEF1, TMEM108, AGPAT4, KIAA0232, NDUFA7, ERC2, LSAMP, GNA12, FCHSD2, SOX6, SNRNP27, MRPL42, PIGP, ZMIZ1, CRTC3, BNIP3, PAX8, FUS, LEF1, PAPPA, SERPINE2, KATNAL1, MARCHF1, SOS2, FAM216A, SAMD5, SH3BGRL, RPS4X, ATP5F1A, MIDN, PON2, UBE2J1, GLCCI1, ABAT, EPC1, GNAI1, SPOCK1, KCNC2, CLASP2, HERC4, ZNF721, TMEM163, CHD4, SPIN1, SAMD3, SHANK2, CDC27, CMC2, ANKS1B, AGPS, GRIK2, PPP6R3, PIK3C2A, UBE2Q2, IGF1R, NDUFAF3, IWS1, BCAT1, PRKCE, SSBP2, SNX2, ZNF521, TSPAN6, BPTF, SRSF7, BORCS5, GDAP1, TRIM71, MTCL1, SENP7, DDX55, TAF15, ANAPC10, GALNT11, UVRAG, PFN2, RPS7, LONRF2, OSBPL1A, LDLRAD3, PRICKLE1, SENP5, STC1, KCNT2, CCDC167, BEX1, PLEKHA6, DDIT4, ARHGEF12, CRPPA, HSPA9, CAMSAP1, RPL31, VPS28, TCF7L2, SELENOH, GMCL1, MTM1, FBXW2, APBA1, EID1, CLIC1, DOP1B, BCL11A, ST6GALNAC3, CNIH4, ZKSCAN1, ZDHHC2, RPLP0, NEBL, UBTF, PHACTR4, JARID2, HNRNPDL, RAC1, TMEM47, WHRN, MDM4, KAT2B, PELI2, LURAP1L, RPS25, BRD9, LMO3, NAA38, GTF2I, RGS7, ITGAE, HMGB3, RPLP2, SH3BP4, NDRG4, NFX1, FMC1, PSD3, TSC22D1, LIN7C, DLL3, MDM2, CPNE3, HSD17B12, ANTXR2, PTRH2, CDH23, USP49, CCT5, ALG13, SCRG1, ARPC5, TRIOBP, SV2C, PSENEN, KHDC4, SLIT2, XKR4, CCSER2, KDM6A, APOO, SMARCC2, NEUROG2, CELF4, FAM133B, TAF13, ZNF618, KCNMB4, NUBP1, SF1, AKAP10, SLC25A6, EVI5, DYNLT1, DCTN2, SCGB2B2, CACNA1A, ETFB, NRN1, USP32, RPL11, PSMD14, DDIT3, IAH1, ESD, NKAIN3, SLC35F4, FUT9, CRYBG3, BOLA3, PCSK2, ADARB2, RPS15A, IRX1, FBXO16, ZNF730, LHX2, MRPL50, NCOA3, SEMA5B, TTC28, ANAPC1, ACOX1, KPNA2, RNASEH2B, ARL6IP4, SWT1, SETBP1, RPL13A, SAT2, SLC12A2, CDK19, EIF3K, UQCC2, NDUFA3, FIGN, CDH7, TPM3, POLH, ADAM23, RPTOR, AATF, NAV2, CDH6, HM13, RPL7, ANKRD17, TUBB4B, BAG6, TNRC18, RPRD1A, TMEM167A, TBC1D5, TRIM24, PAX7, BEX5, YWHAE, CTNND2, CNN3, MT-ND6, PCNT, ZNF608, YAE1, PIK3R3, CAPRIN1, IQGAP1, ETNK1, MT-ND2, CERK, GALNTL6, CACNA1D, DNAJA1, MFSD8, PTPRS, SLC25A5, FDX1, MAMLD1, LRRN3, ARPC3, TCAF1, RPL26, HNRNPM, ADARB1, DBI, KLF7, TIMM13, NUP58, NDUFS6, RLF, SLC30A7, TENT2, EIF2AK3, B4GALT5, HNRNPH1, SIPA1L1, MRPS33, SESTD1, WDR83OS, UVSSA, ST6GAL2, CSMD3, PRPF3, SYCE1L, AP1S2, ITGB1BP1, CACNA2D1, ATP8A1, GMDS, PRDX3, GAREM2, RPS3A, EEF2K, ERO1B, HS6ST2, PMEL, VTI1B, HMGN1, ZNF385D, ZC3H8, HNRNPA2B1, ZNHIT3, SFPQ, NFASC, EPB41, HSPE1, MESD, NACA, RAB3GAP2, SEZ6L, PGBD5, TRIO, ANK2, ANKRD10, CYP20A1, MFHAS1, MCF2L2, KIF1A, CD63, GNA13, NKAIN1, DYRK1A, HSPA8, DCLK2, NSG2, DNAJC19, CFL1, TNKS, NCALD, NLRP1, PERP, SFXN1, CSPP1, RANBP17, C21orf91, PLCL1, PCDH17, ENC1, SLC35D2, SYT16, RFX4, VPS26C, UBA1, WWOX, GFRA1, ATRAID, CHD7, FGGY, PHPT1, CREG2, ZNF654, THRA, RGS2, ARX, LRRTM2, PHC2, BRAF, USP54, CSRNP3, NADK2, NICOL1, TFCP2, LITAF, FXYD6, GPR161, ELP4, ING3, SLC17A7, LCLAT1, STT3A, PTPN4, INVS, SERF2, PDE1A, HYDIN, INA, MRPL51, PCSK1, RPL37A, PGRMC1, CRABP1, PRDM8, TMEM176B, PCBP2, TXNIP, ANO10, PTMA, ST8SIA3, TAX1BP1, EOMES, LARP1B, ZNF146, RPL7A, MED28, RPS26, ZNF148, SSR4, RPLP1, MVD, AKT3, SLC22A23, PTMS, MRPL30, PLCD1, KAT6B, MFAP1, ZNF529, MON2, RAI14, NTN1, C17orf75, CCDC50, MRPL9, POLR2G, MBOAT2, ATP5IF1, FNDC5, DCC, MTIF3, ELAVL2, ZNF536, EBPL, SDK1, SLC25A13, AKIRIN2, NDST4, APEX1, GFRA2, DPYSL2, GABRG2, REX1BD, TET1, LRRC8B, ABTB3, TET2, INPP4B, BZW1, RASSF8, SMYD2, SREBF2, MYO1B, FNBP4, PSMA1, NKTR, LIN7A, UBL5, NFAT5, PTPMT1, PARP1, ARID5B, GOLGA5, SLC39A10, DTD1, TUBB, EIF3E, CHRM2, SEC61G, TUBB2A, DCP1B, NME7, ATP5PO, PARG, SLIT3, CDH10, NCBP2, PCCA, SLC22A15, DGKE, NELFA, CNPY1, CALM2, MORN4, FIBP, RPL24, PSMA4, LRFN2, PRMT8, CTNNB1, CENPP, CLVS1, CLVS2, ADAM17, NPM1, TPT1, RPL36A, TRMT11, RPS19, MAPK8, SH3BGRL3, GOLGA8A, DST, ECHS1, TGFBR1, NECAP1, CMTM7, VOPP1, SYNJ1, LINGO2, FSTL1, DDX18, PFN1, ATP5MC3, NR2F6, CRNKL1, RPS10, PDXDC1, MED6, DTNA, NSA2, UBA6, GOSR1, NEGR1, TMPO, NAV3, PHTF1, GARNL3, UBE2G2, DMAC1, C18orf32, IMMP1L, GAPVD1, HNRNPD, ITCH, DACH1, MMADHC, ST18, RPS29, FBXL2, SCAF11, COXFA4, UBE2B, CNNM2, MRPL18, NKAIN4, SNX17, HIC2, TBL1X, AEBP2, CMSS1, MSI1, CDC42, DECR1, CMC1, LATS2, GNG2, FAM32A, RPL28, TMEM45A, MSI2, REEP3, PSME2, USP36, PPARGC1B, RASGEF1B, GPM6A, BACE1, GOLPH3, SLC35D4, QKI, WWP1, GRIN2B, PTCH1, ZNF281, PRDM2, TLE4, SYNRG, DNMT3B, UTRN, ARFGAP3, ATF7IP2, MYO1D, WDR44, SEPTIN11, ARL6IP1, GPX4, RIMS1, ASAP2, CCNH, CFAP91, STMN2, SLIRP, MACROH2A2, ACBD6, ATRNL1, ETV6, UBTD2, COX17, RHOU, CACNA2D3, SYNPR, CACNA1C, ARHGEF10L, EPHB2, WDR33, RFTN2, CDK14, ZSWIM6, POLA1, UQCRFS1, DLGAP2, NAV1, XRN2, PURG, PDAP1, UBXN4, TUT4, DLG2, NHLH2, SLC6A8, NDUFB11, MRPS21, DPY19L3, TTC39C, SIPA1L3, CEP95, MEIS2, CILK1, DAAM1, CAMK2D, PIGF, FAM169A, ZNF423, FBXL7, NOL4, DNAJC1, LIMCH1, CDKN1A, SORCS1, IDI1, H2BC15, OGDH, DYNC2H1, L2HGDH, FOS, PATZ1, GGA2, FAF1, RPS8, TRAPPC6A, EEF1A1, NR2F1, ZBTB20, PRKN, TIPRL, ABI1, BRINP2, TMED4, STRBP, AGO1, GAP43, MT-CO3, FAM171B, DUSP6, ZEB2, BBLN, LAMA1, L1CAM, RPS3, SNRNP40, FOXG1, TMA7, H3-3A, IGF2BP2, CRB1, TBCA, MDK, TMEM39A, POFUT4, ASNSD1, FOXN2, PRRC2B, EXTL2, CA5B, SH3GL1, CRMP1, FKBP3, FAM234A, RPS17, RTL8C, PJA2, GNG4, TES, MPP3, CETN3, CASK, COTL1, MAPK4, SCMH1, RAB12, EFNA5, DMRTA1, CLTC, C2CD5, KCNQ5, HDAC2, MEST, MAPK14, TIMP3, AKAP12, MAP3K9, RORB, PIGL, SRGAP3, PTPRE, PFDN1, CCDC43, AP2M1, DPYSL5, CNPY2, ACBD3, ZFHX3, ELMOD2, HNRNPA0, CALD1, HINT1, MAPK10, DNAJC8, HACD3, RPAP3, TMEM169, MYL12A, ASH1L, CEP41, BICDL1, ESRRG, RPL30, NCOA1, COA3, LDB3, MACROD2, RNGTT, TIA1, PAPOLG, C19orf53, PRPH, FRMPD3, UQCRC2, DENND5B, RPL10A, ZBTB46, PPP3CA, ELP2, SKP1, SANBR, CDH13, FBXO45, FRAS1, MRPL20, VGLL4, SETD5, KCTD1, RPL10, YAF2, LPP, PSMB1, TMEFF1, PARD3, SRSF2, PLCL2, MAPKAPK2, RRP12, KCNQ3, RABGAP1, RGMB, ID2, RPL29, EMX2, RAN, EIF3L, GPM6B, MPC1, RPL4, PHTF2, ZNF664, MARK3, CAVIN4, CHD5, FSCN1, RPL36, IRX3, YEATS2, MAST4, SLC25A12, CREB1, KANSL1L, KIF3A, CCDC25, MRPL33, BORCS7, SHD, RPL5, GALNT13, GJD2, ZNF14, SDHD, SSB, NEK4, GDPD1, PPIG, RPS28, CSTPP1, ZCCHC7, HYCC2, FGF18, NUDCD3, CCNG1, NEXMIF, CHMP3, PAFAH1B1, KLC1, MAPK6, C22orf39, A1BG, EYA1, CXXC4, MARCKSL1, ASCL1, FGF11, SLC25A3, SCN8A, KIF21A, KCND2, LIG4, GRIA4, MINDY2, STMN1, KCNH8, CITED2, PA2G4, PDIA3, AAK1, RB1CC1, P4HA1, TOM1L2, TENM3, MBTPS1, TRIR, USP34, RBBP7, KLHL9, ZDBF2, UQCRB, RMI1, ZNF83, NHSL1, ABTB2, EPC2, ZDHHC14, INTU, SP4, ZZEF1, GOPC, FHIT, ANAPC16, ACAP2, IMMP2L, MACROH2A1, NEDD4L, CTDSPL, NRXN1, ADGRB3, PAK1, LNPK, TSPYL4, PPP2CA, FLRT3, ARHGEF26, PCLO, RYBP, ADGRL2, LRRTM3, TMTC2, ZBTB41, FOXJ3, TMEM131, GSE1, CPXM1, MEGF9, NUCLEOLIN, RFX7, LPAR2, CUTA, HIGD2A, SNAP91, SH3GLB1, LRRTM4, TCEAL4, CHMP1B, PSMD4, MPPED2, TM7SF2, XPO1, KLHL1, NSD1, TCEAL7, SCLT1, GLCE, ZNF677, SYNDIG1, ZNF385B, MAP3K13, MAML3, ICA1, MICOS10, PLXNA1, TRIT1, TOP6BL, CWF19L1, CSGALNACT1, NUS1, DCBLD2, CCT2, RPL23, PDE4B, RIMKLB, YWHAB, NEUROD4, PGAM1, TAF11, JPT1, KRABD5, DACH2, ITM2B, PCDH7, PIAS2, BOD1, ADGRB1, RBFOX2, ANKRD11, SPRY2, PSMC5, NOP53, SNX13, PAX5, ONECUT2, RCN2, DSCAM, PRKRA, MRTFA, ZNF92, HIGD1A, PPP2R1A, ENOX2, UBE3C, COMMD9, MT-ND3, PAX2, SUPT16H, LMTK2, FBXO11, BTAF1, CBX1, COX20, BDP1, CHLSN, GREB1, CYYR1, FGFR1, RBM6, ENY2, PAN3, GNG5, OSBPL3, COX6C, MRPL52, CDKN1C, CDC42BPA, NAALAD2, CNTNAP2, CHD9, IARS1, RPL27, HS3ST5, GNL3L, CCNDBP1, NOX4, CCND1, SRP14, HES6, ROMO1, H2AZ1, FOXN3, CREB5, NLGN1, CASP8AP2, PKP4, UQCRQ, TMOD2, RPL34, PDE8A, ATP11A, EIF4G2, NREP, ENAH, DCUN1D1, TRAPPC11, CADM1, ITGB1, EPS8L1, PSMA2, RAB18, ARL6, RIN2, ZFAND3, RELN, MT-CO2, ANKRD12, NOP58, DDX5, TTC17, HNRNPAB, RPL22, TMEM161B, RPL15, ATXN7L3B, GOLGA8B, RPL39, OXNAD1, SESN1, NASP, SPAG7, FAM107B, RNF44, SFRP2, SKIDA1, TENM4, SET, GAS7, ADAM22, NFE2L3, RND2, EN2, BEX3, NAALADL2, TRPM3, DCTN1, POLR2K, SLC16A7, TCF12, ZNF260, ATP2A2, TBR1, PNKD, CCDC136, PDCD5, DHRS7, DSEL, SCG3, UBR5, AFF2, TAF10, PKD1, TTC8, SERPINI1, PLCH1, TCF4, EPB41L3, PRRC1, SEMA3D, HACL1, CELF5, CCNT2, IGSF1, H2BC5, TM9SF2, SLC44A5, VMP1, BTG1, COX7C, U2SURP, TMSB10, EMX1, NBPF15, MYL6, TSPAN18, WDR82, CXXC5, GRIA3, YARS1, PTPRD, IK, PPP1R12A, PSME1, NFE2L2, SLC35F1, CBX5, PAX6, PTPRN2, RPL18A, NDUFB3, CCNY, DNAJC21, CCDC47, CELF2, SNRPB, RPL35, CTNNA3, PRAG1, BNIP3L, HOOK1, AHCTF1, ABLIM1, TIMP2, TCERG1, MGST1, CCDC82, SERP1, CST3, ESYT2, CDH20, MZT2A, ZYG11B, CADM2, KLF12, ENO1, BEND5, RIMS2, PXK, GYPC, TMTC4, SLC35F5, CRIPT, TMEM14C, GABRA3, HNRNPK, TBPL1, IFT27, SCN3B, SRSF9, OTUD7A, STT3B, UBXN1, SEC11A, LCORL, SCAF8, TMOD3, SHC2, PRXL2A, PDK3, PET100, MAT2B, TBL1XR1, HNRNPA1, TIAM1, UBP1, DUSP4, GNPTAB, PKIA, ZFHX4, UIMC1, HSPD1, IDH1, PRTG, INPP4A, KDM3A, CHIC1, ZNF254, GNG3, SNAP25, NELL2, SH3D19, RALYL, NRSN1, RIMS3, CBX3, CAST, DDAH2, PARD3B, EGR1, DSCAML1, RPL12, RPL32, OTUD3, FEZF1, COPS9, RNF144A, ZIC1, MRPL57, NR6A1, ABCA1, CCND2, RARS2, LRBA, SNRPB2, HTATSF1, VXN, PAX3, NT5C, GRB10, UQCRH, METAP2, SOX4, PNRC1, ALDH7A1, CCNB1IP1, TRPC4AP, VAT1, TAGLN3, CNTN4, PRKAR1A, ZNF711, RBPMS, ASTN2, FAM13C, DUSP1, BZW2, LMO2, MND1, HIPK2, LGR4, HFM1, CALN1, LAPTM4A, PRKD1, BRD7, YWHAG, TNRC6A, EML5, FAM149A, MORF4L2, TPM4, CDIN1, RNPS1, NDFIP1, GPR107, PHF21B, RGS16, DNER, LHFPL6, CABIN1, GAPDH, ARNT2, UBR3, ETV1, PLEKHO1, RASA2, MN1, TRIM36, DENND1A, TMEM230, MT-ND1, PKM, ADAM12, CNTN5, RNF150, MSRB2, STMP1, NDUFA11, ZNF397, SLC25A32, CLOCK, RUNX1T1, ZNF462, FRMD4A, HBP1, DPYSL3, SRPK2, RPS12, RBSN, STMN4, NXPH1, OST4, NDUFB7, DYNC1I2, CSNK2B, GLRA1, MAP4, SYT1, SIK3, H1-2, IQCJ-SCHIP1, PPP1R14A, NMU, TIMM8B, SLC13A3, IMPG2, ST8SIA4, DDX24, MANBA, DUOX1, AFAP1, ANKRD55, PHLDA1, SRRM3, ACADM, TRIB2, MMS19, ATG14, FZD3, ZMAT3, DDX52, SACS, SMC5, HK1, STK39, BMERB1, PRKX, NEO1, FAM168A, HIVEP3, MRPL22, SLC25A53, ZEB1, UXT, TCEA1, NIN, RHBDD1, PAK2, TENM1, ARRDC3, RUFY3, FAT4, HMGN2, ANO5, C11orf58, DYNC2LI1, ORC3, AKR1C1, ANKRD44, KPNA5, TMEM196, HSP90B1, UBE2K, ACOT13, SF3B5, FBN2, FAM13A, ADCYAP1, DCTN5, PPFIBP1, SLC16A2, SLC4A10, MEX3A, ADGRL3, HYCC1, TMEM258, SRSF12, RFTN1, CHCHD2, PPP2R2B, PHACTR1, EDF1, GRIA1, ICE1, KHDRBS2, METTL16, TSHZ1, ARK2C, VAT1L, EBF3, KMT2C, WDR37, PSMB4, DOP1A, CTNNA2, CD24, PGLS, LAMTOR4, PGD, NDST3, PRKG2, GRID1, CALR, HSP90AA1, OSTC, MTX2, RRM2B, ZC2HC1A

Column: 41592_2024_2412_MOESM18_ESM.xlsx-Figure_5L-gene
Genes (6): CADM1, EPHA3, SPRY1, ROBO2, TENM1, FGF13

Column: 41592_2024_2412_MOESM19_ESM.xlsx-Fig_6a_cycling_PCA-gene
Genes (65): CA12, EFNB2, ARL4C, BRD1, HSPB1, S100A16, NKAIN3, LHX2, FKBP1A, ECHDC2, PTTG1, TOP2A, KIF26B, PMEPA1, PTPRZ1, NNAT, PLCE1, PPP2R2B, DYNLL1, IQGAP2, SFRP1, CRYM, LAPTM4A, LGALS1, ITGA2, ID4, FAM171A2, ZEB2, TLE4, FJX1, TMEM132A, CSNK1G2, PTMS, CXCL14, STK17A, ENC1, TMX1, VCAN, RBP1, METRN, RARRES2, MUC12, SYNE2, BEND7, E2F1, NUSAP1, DUSP1, NR2F1, HES5, ARL6IP1, S100A13, AK5, COL11A1, STMN1, CHCHD2, LAMP5, FABP7, CYP26A1, EEF1A2, FGFR3, KCNN3, MDK, ARL4D, BIRC5, DYNLT1

Column: 41592_2024_2412_MOESM19_ESM.xlsx-Fig_6a_progenitors_PCA-gene
Genes (68): PFN2, ZFHX4, RALYL, RARRES2, PCLAF, S100A13, SPARCL1, FAM171A2, COX7A2, MT2A, CRYM, GATM, DCT, PMEPA1, NTM, FJX1, ANGPT1, EMID1, CXCR4, CLU, SYNE2, LSM3, CST3, ITGA2, NR2F2, CHST9, ZEB2, FGF7, NRG1, EIF1, LGALS1, RBP1, DMRTA2, KLF13, GADD45B, MAPT, PSAT1, LHX2, IGFBP5, COL11A1, WSCD1, LIMA1, CCDC80, NR2F6, FEZF2, HOPX, PLCE1, NFIL3, PEA15, FGFR3, B2M, SCRG1, HES6, GPC1, DUT, IGFBP2, TPT1, SAMD4A, TLE4, SLC35F1, CAMK2N1, ACTR3B, CCND2, CD24, DYNLT1, NT5DC2, PLEKHB1, SOD1

Column: 41592_2024_2412_MOESM19_ESM.xlsx-Fig_6a_neurons_PCA-gene
Genes (71): GRIN2B, CHCHD2, KCNQ5, DPP7, GPRIN3, STUB1, CADM1, LMO3, LHX2, CACNA2D1, SYNDIG1, MASP1, SLA, PCDH10, PPDPF, GRM7, SDK1, B3GNT2, NR4A2, RFK, DPYD, PHLDA1, SNTG1, PTPRZ1, ZBTB18, SEMA3E, NEUROG2, LMO1, CHD5, DCLK3, NRN1, IGSF21, POU3F3, NFIA, FGF12, SPRY1, LUZP2, SLC1A3, NEUROD6, ELMOD1, TEAD2, COTL1, HAS2, NNAT, GRID2, STK32B, FSTL5, LRRC3B, MYO16, CNTN4, NEFM, DSCAML1, ASCL1, CYP26A1, SRM, CDH8, OLFM1, PLXNA2, PCBD1, TMOD1, ADCY2, NR2F2, RSPO3, GRIA4, TLE4, SPOCK1, FABP3, CXXC4, ROBO2, NMB, CLUL1

Column: 41592_2024_2412_MOESM19_ESM.xlsx-Fig_6b_cycling_PCA-gene
Genes (66): APOLD1, AKT1, DYNLL1, TMEM158, PMEPA1, PALLD, AP2B1, BIRC5, BEND7, SELENOK, EFNB2, SEPHS1, FJX1, TMEM132A, HTRA1, KIF26B, MGAT4B, AK1, EIF3B, PNKD, ATP5MC1, RBP1, BOD1L1, METRN, KDM1A, TOP2A, CALM3, LAMP5, BRD1, PHC2, MAP2K2, ZNRF1, COX7A2, AK5, UBB, NR2F2, RARRES2, COL11A1, RNASEH2B, SPIRE1, ATP5MF, CCDC167, NDUFS7, LGALS1, ACTR3B, TBCB, UBE2C, TMX1, QKI, CHCHD2, PSMC3, NNAT, PPP2R2B, ATAD5, STK17A, HES5, LAMTOR2, CRYM, CDK1, MAZ, ITGA2, CXCL14, ARHGAP21, ENC1, ZNF787, ZEB2

Column: 41592_2024_2412_MOESM19_ESM.xlsx-Fig_6b_progenitors_PCA-gene
Genes (63): KLF13, LAMP5, NRARP, GADD45B, ITGA2, SAMD4A, TMEM14A, CCDC80, S100A13, LHX2, MT1E, TMEM107, TMEM158, ARL4C, TMEM132A, DYNLT1, NR2F2, STMN1, COX5B, EFNB2, SPARCL1, FAM171A2, RTN4, MAFG, MT2A, ALDOC, ARPP19, RBP1, SPAG9, SOX4, NFIL3, NEDD9, NR2F1, TPPP3, HES6, UBE2M, HOPX, CA3, SYNE2, AK1, IGFBP5, PMEPA1, EMID1, PALLD, ZEB2, FGF7, CXCR4, PAXBP1, ACTR3B, MT1X, GPC1, B2M, DCT, ANGPT1, FJX1, SCRG1, GATM, APOE, CHST9, NT5DC2, CCDC167, RARRES2, HES5

Column: 41592_2024_2412_MOESM19_ESM.xlsx-Fig_6b_neurons_PCA-gene
Genes (73): ASCL1, NFIA, RASL11B, HES6, CFAP90, CYP26A1, HERC3, DPP7, KCNQ5, CCDC144A, NTF3, TCEA2, NECAB1, PCDH10, EZR, DEPP1, NSMF, RAB11B, CHN2, PXMP2, NEUROD6, ARF5, ACTN2, TEAD2, AK1, NUDT1, SHISA9, KLHDC8A, REC8, KCNJ6, JUNB, GNG5, ST3GAL1, HIVEP2, HS3ST5, NEUROD1, SNTG1, DIAPH3, FNDC4, NENF, TNR, B3GAT1, PCBD1, COL9A2, MPPED1, AK4, SLC1A6, SMARCD3, CPNE8, GFY, RUNDC3A, NEDD9, KRT19, MCRIP2, GRIP2, SNX22, TGIF1, AKAP7, NPY, SEMA3C, RCAN1, LDB2, SPOCK1, CMBL, DUSP4, FAM13A, GRID2, NMB, PRSS23, GRIK1, ELMOD1, PPFIBP1, ARHGDIG

Column: 41592_2024_2412_MOESM27_ESM.xlsx-extFigure_8a_cycling_PCA-gene
Genes (78): NAP1L1, SLA, HNRNPC, NR2F1, NEUROD6, SRP14, RBX1, PGLS, TPT1, SFPQ, SOX4, DIPK1C, H1-3, TRIM28, SFRP1, CALM2, HMGN1, LAMP5, PRDX2, PODXL2, EIF3E, NACA, MZT2B, TRA2B, ENC1, COX7A2, RBP1, PRDX1, H1-5, LHX2, SCRN1, RCN2, RHEB, HES4, POU3F2, HSBP1, FOSB, PFN1, FABP7, NDUFB9, YWHAH, MGST3, GPX3, NFIX, KRT10, H1-10, EEF1A1, KLF13, NT5DC2, UBA52, S100A6, COX7C, S100A16, HNRNPR, ALYREF, SPIRE1, NFIA, SON, TXNL1, HMGB1, NICOL1, ANKRD11, TOMM7, NEUROD2, IQGAP2, UBB, SRRM4, CCDC167, NPY, LDHB, SRRM2, ILF2, RARRES2, PFDN5, S100A13, FBL, VDAC3, PTMA

Column: 41592_2024_2412_MOESM27_ESM.xlsx-exFig_8a_prognitors_PCA-gene
Genes (78): UBL5, SFPQ, C1QL1, NR4A1, EIF3E, SEC62, S100A16, FTH1, ATP5ME, NOVA1, ITGA2, TMSB10, RCN2, ATP5F1D, NR2F1, GADD45GIP1, DYNC1I2, ARHGAP21, CALM2, ITM2B, EIF2S2, SEPTIN7, DDX46, UBC, DBI, EFNB2, TCEA2, NFIB, EEF1A1, FOXG1, HES4, KRT10, CAMK2N1, SFRP1, NKAIN3, NACA, JUND, RAC1, SNRPE, AK1, GNAS, GPX3, ACTB, RARRES2, SRP14, SRRM2, ATP5F1E, FGFR3, KCNG1, MYL6, EGR1, SNX3, FRZB, SCRG1, MORF4L1, TCF4, CENPV, SON, HSPB1, CLU, STMN1, SKP1, TPT1, PMEPA1, UBB, NICOL1, LITAF, UPF2, ACTR3B, GCSH, TRA2B, KLF13, NAP1L1, LY6H, NDN, SYNE2, UBA52, MARCKSL1

Column: 41592_2024_2412_MOESM27_ESM.xlsx-exFig_8a_Neurons_PCA-gene
Genes (78): EPB41L3, MAP1LC3A, CHD5, ZNF428, SNX3, LMO4, TRA2B, NR2F1, MMD, LY6H, SYT4, FEZ1, PDE4DIP, SNRPB2, COL9A3, RASL10A, NFIA, TTC9B, C12orf75, ID2, SON, EIF5B, ASCL1, BCL11A, TRIR, KCNJ6, ZEB2, CRYM, NR4A2, GTF3A, LDB2, SOX4, LHFPL6, CBLN2, NTM, STMN2, COX7C, DPYD, MYL6, LIMCH1, RANBP1, PBX1, LMO3, FTH1, TPGS1, FUT8, HMGB1, DYNC1I2, YBX1, SRM, ACTB, HNRNPA1, ETFB, DYNLL1, NFIB, MARCKSL1, HNRNPA0, PPP1R14C, H3-3A, SERP2, GUK1, HSP90AA1, CADM1, CSRP2, TCF4, NEFM, NPY, RNF187, RAC3, SCG2, DCTN3, SNTG1, PTMA, SOX5, CCDC85B, RASL11B, ELMOD1, TMEFF2

Column: 41592_2024_2412_MOESM27_ESM.xlsx-extFigure_8b_cycling_PCA-gene
Genes (59): NNAT, ID4, AFDN, ENC1, MYL6, KCNN3, UQCRQ, NHP2, CXCL14, LGALS1, METRN, TMEM158, ATP5MC1, TLE4, SFRP1, CHCHD2, SYT1, SYNE2, DUSP1, TMX1, SET, CSNK1G2, MUC12, LAPTM4A, PHC2, CA12, KIF26B, MDK, BEND7, SPIRE1, RBP1, IQGAP2, FGFR3, HNRNPM, ARL4C, AK5, CYP26A1, RARRES2, ZEB2, LAMP5, ITGA2, HSPB1, ZNF787, HES5, STK17A, PALLD, APOLD1, S100A13, NDUFB9, PSMC3, COL11A1, PPP2R2B, FJX1, ARHGAP21, ACTR3B, CRYM, QKI, PFN1, LHX2

Column: 41592_2024_2412_MOESM27_ESM.xlsx-extFig_8b_progenitor_PCA-gene
Genes (62): ARL6IP1, COL11A1, NRG1, NTM, ZFHX4, PLCE1, ARL4C, ARHGAP21, PALLD, CLU, NKAIN3, RARRES2, NR2F2, NDUFB9, CCDC80, NR2F6, IGFBP5, SYT1, TLE4, RALYL, CAMK2N1, LAMP5, ZEB2, GAPDH, HSPA5, GPC1, DCT, LGALS1, SCRG1, NFIL3, LIMA1, FGFR3, LSM3, HSPB1, PSAT1, WSCD1, HOPX, DMRTA2, STAT3, PCLAF, ITGA2, CXCR4, CD24, ACTR3B, TMEM158, TMEM14A, MT2A, ALDOC, FEZF2, SFRP1, SPARCL1, ATP5PO, SAMD4A, S100A13, LHX2, CHST9, EMID1, GADD45B, CRYM, RBP1, ANGPT1, SYNE2

Column: 41592_2024_2412_MOESM27_ESM.xlsx-exFig_8b_Neurons_PCA-gene
Genes (68): PXMP2, MPPED1, GAP43, SLA, DPYD, DSCAML1, HES6, SPRY1, MAL2, HIVEP2, TSTD1, LUZP2, STMN2, TLE4, GRM7, TNR, CXXC4, LMO3, IGSF21, ST3GAL6, DIAPH3, COTL1, ADCY2, CHD5, NEUROG2, CDH8, SLC1A3, TENM2, PPFIBP1, COMTD1, NRN1, RSPO3, FSTL5, ELMOD1, GRIP2, LMO1, LHX2, FGF12, NR2F2, SF3A2, GRIA4, HS3ST5, CNTN4, KCNQ5, NEUROD6, AK1, SNTG1, CCDC144A, CHCHD2, NEFM, NFIA, GRIN2B, MASP1, OLFM1, SYNDIG1, TSHZ3, DPP7, PHLDA1, CTNNBL1, POU3F3, HERC3, GPRIN3, CACNA2D1, GRIK1, CALM2, ARHGDIG, PDLIM2, MYO16

Column: 41592_2024_2412_MOESM27_ESM.xlsx-extFig8d-NAME
Genes (99): S100A13, NES, LRRC7, GBE1, S100A16, PRKCA, KIRREL3, GABRG1, PTPRG, POU3F2, BCL11A, PLIN2, ECHDC2, GREB1, NR3C2, CDH6, POU3F3, DUSP4, FHL2, PLCH1, LRRC59, PTER, FKBP9, ETV1, SYTL5, TLK1, FAM184A, IL11RA, NRP1, DPP7, ROBO1, XYLT1, DPF3, ADAMTS16, PENK, NOX4, CDH13, TOX, EPHA7, SEMA5B, TAFA1, PALMD, ZBTB18, YES1, NTNG2, MBOAT1, ZNF365, HMGB2, NEUROG1, MDK, MCTP1, FOXP1, NTRK2, ROBO2, RXRG, PRSS23, DOK5, PCOLCE2, TENM4, CBLN2, NCAM2, EPHA5, OPCML, NPY, C2orf15, CTNNA2, CDCA7L, FLRT3, GRIA3, NEUROD1, VSTM2L, CTNNA1, RBKS, MAP3K5, ACVR1, ZNF462, SNIP1, NTN4, ADAMTS14, RBP1, TENM1, NR4A2, LIX1, FJX1, SORCS3, PTX3, TGFB3, GSTO1, NFIB, EDIL3, SFRP2, GAS1, FOXO3, ABCA1, FABP7, CADM1, RIMS4, DUSP6, LHX2
